Paper: PMC10984160
Source: Rummagene, which extracts columns of genes from supplementary tables. Genes are given as human symbols even where the study used another organism, and not in the table's order.

Column: fpsyt-15-1336233.nxml-Table_2-Inflammatory_endocrine_and_neurotrophic_indicators_pg_mL_median_IQR
Genes (25): BDNF CCL2 CCL7 CORT CRH CXCL10 CXCL9 FGF2 IFNG IL10 IL13 IL15 IL17A IL17F IL18 IL3 IL4 IL5 IL6 IL7 IL9 LTA POMC TGFA TNF
